Paper: PMC10359780
Source: Rummagene, which extracts columns of genes from supplementary tables. Genes are given as human symbols even where the study used another organism, and not in the table's order.

Column: svn-2022-001700supp001.pdf-0-Gene_Symbol
Genes (45): ADGRF5 AHNAK CAV1 CD34 CDH2 CDH5 CLDN3 CXADR EGFL7 EMCN FLI1 ICAM2 IGFBP3 JAG1 JUP KDR KLF4 KRT19 LMO2 LYVE1 MSN MTUS1 NEXN NT5E PLAU PLAUR PRKCA SELE SELP SERPINE2 SMTN SNAI1 SOX18 SOX7 SPOCK1 SRF SRGN TAGLN TIE1 TJP1 TP53 TWIST2 VCAM1 VWF ZEB1

Column: svn-2022-001700supp001.pdf-1-PLEK2
Genes (7): ADAM12 CCN2 CD44 PLAT PTX3 SERPINE1 THY1
